Paper: PMC6028429
Gene lists read by software from the paper's tables and supplementary files (Rummagene). Names were converted to human gene symbols, whatever the organism studied; row order is not kept.

Column: 41422_2018_39_MOESM26_ESM.xls-Sheet0-Unnamed_1; 41422_2018_39_MOESM26_ESM.xls-Sheet0-Unnamed_3
Caption: 2.38e-06 and Wnt (adjusted P = 0.0022) signaling pathways (Supplementary information, Figure S7, Table S**12**)  Supplementary information, Table S12
Genes (72): ABCA13 ABCA2 ABCB9 ADCY8 APC APC2 APOB ATP2B1 CACNA1A CACNA1B CACNA1D CACNA1G CCNB3 CCNE1 CFTR COL11A1 COL12A1 COL14A1 COL6A3 COL9A1 COP1 CREBBP CUBN DAPK1 DGKI EP300 EPB41L3 FMN2 FOLH1 GRIN2B HSPG2 INPP4B ITPR3 JAG2 LAMA3 LAMA5 MAML2 MAP3K11 MAPK8IP3 MAPK9 MTOR MYH10 MYH3 MYH7 NCOR2 NFAT5 NOTCH1 NOTCH2 NOTCH3 NRXN1 PARD3 PIK3C2A PIK3C2G PLD2 PNLIPRP2 PRKAA2 PRKCB PRKDC PTPRC PTPRM RB1 RRM2B RYR1 RYR2 RYR3 SELE SIGLEC1 SLC4A4 TP53 TRHR TTN VCAN

Column: 41422_2018_39_MOESM26_ESM.xls-Sheet0-Unnamed_6
Caption: 2.38e-06 and Wnt (adjusted P = 0.0022) signaling pathways (Supplementary information, Figure S7, Table S**12**)  Supplementary information, Table S12
Genes (70): ABCA13 ABCA2 ABCB9 ADCY8 APC APC2 APOB ATP2B1 CACNA1A CACNA1B CACNA1D CACNA1G CCNB3 CCNE1 CFTR COL11A1 COL12A1 COL14A1 COL6A3 COL9A1 COP1 CREBBP CUBN DAPK1 DGKI EP300 EPB41L3 FMN2 FOLH1 HSPG2 INPP4B ITPR3 JAG2 LAMA3 LAMA5 MAML2 MAP3K11 MAPK8IP3 MAPK9 MTOR MYH10 MYH3 MYH7 NCOR2 NFAT5 NOTCH1 NOTCH2 NOTCH3 NRXN1 PARD3 PIK3C2A PIK3C2G PLD2 PRKAA2 PRKCB PRKDC PTPRC PTPRM RB1 RRM2B RYR1 RYR2 RYR3 SELE SIGLEC1 SLC4A4 TP53 TRHR TTN VCAN

Column: 41422_2018_39_MOESM20_ESM.xls-Sheet0-Unnamed_1
Caption: were obtained under institutional review board approval (Supplementary information, Table S1). More than half (7**6**)  Supplementary information, Table S8
Genes (38): A1BG ANKRD11 CABIN1 CAT DNAH10 ERCC6L EXOC3L4 FKBP14 FSIP2 GDPGP1 GTPBP10 HACL1 HGD HK3 HSPA12A IL5 KDM6B LMOD1 LRFN5 LTBP1 MNT NFX1 NOTCH1 NOTCH2 NR2C1 PCDH1 PCDHGA9 PCF11 RAPGEF6 RB1 RBM47 SEC16A SLC30A1 SPAG6 TET3 THAP7 TP53 ZBED6

Column: 41422_2018_39_MOESM25_ESM.xls-Sheet0-Supplementary_information_Table_S11_Association_between_amplified_cancer_related_genes_in_SCCE_and_potential_targeting_approaches
Caption: and 100% of patients with SCCE have amplification of these genes (Supplementary information, Table S**11**)  Supplementary information, Table S11
Genes (15): ABL2 ATR CBLB CCNE1 ETV5 FCGR2B FGFR1 GATA2 IKBKB MYC NTRK1 PIK3CA PTPRC TPM3 WT1
